Paper: PMC5343468
Gene lists read by software from the paper's tables and supplementary files (Rummagene). Names were converted to human gene symbols, whatever the organism studied; row order is not kept.

Column: srep44137.nxml--Gene_symbol
Caption: in all 3 samples of miR-193a-3p mimic treated cells compared to the negative control (**Table 1**)  Differentially regulated proteins between mimic control and miR-193a-3p mimic CB ECFC-derived transfected cellsILKTROVE2ESDACOT7FUSPRKACASNRPETMOD1DHX33NRBP1LEPREL2NUP133XPNPEP1PHAXNT5EDOCK6CPSF6G3BP1HNRNPH1EIF2B5ERAP1ATP5J2CUL2HMGB1H2AFZSHMT1HMGB2KPNA4UPF1EIF3MEIF4G2OR7C1CACYBPSTMN1MCM4DYNLL1XPO1GSTP1HYOU1PCNAAP2A1NCEH1CCT6APCBP1TNPO1RPL21PGAM1HNRNPUL2PSME1ARPC3PTTG1IP
Genes (51): ACOT7 AP2A1 ARPC3 ATP5MF CACYBP CCT6A CPSF6 CUL2 DHX33 DOCK6 DYNLL1 EIF2B5 EIF3M EIF4G2 ERAP1 ESD FUS G3BP1 GSTP1 H2AZ1 HMGB1 HMGB2 HNRNPH1 HNRNPUL2 HYOU1 ILK KPNA4 MCM4 NCEH1 NRBP1 NT5E NUP133 OR7C1 P3H3 PCBP1 PCNA PGAM1 PHAX PRKACA PSME1 PTTG1IP RO60 RPL21 SHMT1 SNRPE STMN1 TMOD1 TNPO1 UPF1 XPNPEP1 XPO1
